Paper: PMC9063428
Gene lists read by software from the paper's tables and supplementary files (Rummagene). Names were converted to human gene symbols, whatever the organism studied; row order is not kept.

Column: FEB4-12-925.nxml--Gene
Caption: by the colonic epithelium and affect human genes involved in cancer initiation or progression. Bta‐miR‐**1**  Top 20 human genes targeted by bta‐miR‐154c. Cross‐species bioinformatic analysis using 5 different algorithms showing the predicted human genes that are targeted by bta‐miR‐154cACTN2ADH1BALDOBAMBNANXA7FASAXLBAI3BBS2BMP5BMPR1ADSTZFP36L1CA8CACNA1DCD8ACD28ENTPD5CDC42CHRM1
Genes (20): ACTN2 ADGRB3 ADH1B ALDOB AMBN ANXA7 AXL BBS2 BMP5 BMPR1A CA8 CACNA1D CD28 CD8A CDC42 CHRM1 DST ENTPD5 FAS ZFP36L1
